Gene lists read by software from the paper's tables and supplementary files (Rummagene). Names were converted to human gene symbols, whatever the organism studied; row order is not kept.

Genes (887): ABCC8, ABHD2, ABHD3, ACAN, ACKR1, ACKR3, ACKR4, ACOD1, ADAM8, ADAMTS1, ADAMTS4, ADAP2, ADAR, ADGB, ADGRG1, ADGRL2, ADM, ADRB1, AGBL2, AGR2, AGR3, AGTR1, AK2, AK7, AK9, AKAP6, AKNA, AKR1B10, ALB, ALDH1A1, ALDOC, ALPK2, ANGPT1, ANKEF1, ANKFN1, ANKRD66, ANO1, AOAH, AP1S3, APAF1, APOA1, APOB, APOF, APOLD1, AQP3, AQP5, ARHGAP18, ARHGAP44, ARHGEF1, ARHGEF28, ARHGEF37, ARID5A, ARL16, ARL4A, ARRDC1, ASB11, ASPA, ASPG, ASS1, ATF3, ATP10D, ATP13A4, ATP1B3, ATP8A1, ATP8B1, B3GALT5, B3GNT4, B3GNT7, B4GALNT4, BAIAP2, BAIAP2L2, BATF3, BCAP29, BCL2A1, BCL6, BCO1, BHLHE40, BIRC2, BMERB1, BOLL, BPIFB3, BRCA1, BSX, BTBD17, C16orf89, C1QA, C1QB, C1QC, C1R, C1S, C21orf91, C22orf23, C2CD4C, C4A, C5AR1, C6, CA13, CA4, CACNA1E, CACNA1I, CACNG3, CALHM5, CALHM6, CALML3, CALN1, CAMK4, CAPN13, CAPN9, CAPSL, CARS1, CATIP, CAV1, CCDC141, CCDC142, CCDC146, CCDC167, CCDC170, CCDC171, CCDC181, CCDC27, CCDC28B, CCDC39, CCDC40, CCDC60, CCDC78, CCDC89, CCDC92, CCKBR, CCL19, CCL26, CCL4, CCNA1, CCND1, CCNJ, CCNO, CCR2, CD24, CD274, CD300LG, CDC20B, CDH23, CDK5RAP1, CDKL1, CDKN1A, CDR2, CEBPA, CEBPB, CEBPD, CENPE, CENPF, CEP126, CEP57, CFAP100, CFAP126, CFAP144, CFAP221, CFAP263, CFAP298, CFAP43, CFAP44, CFAP45, CFAP54, CFAP57, CFAP61, CFAP65, CFAP77, CFAP90, CFAP99, CFI, CHAC1, CHRD, CHRNA6, CHRNA9, CHST13, CHST2, CIDEA, CIMAP3, CIMIP5, CITED2, CKAP2, CKAP4, CKLF, CLDN1, CLDN3, CLGN, CLIC6, CLIP2, CLSTN1, CLU, CMPK2, CMTR1, CNP, CNTN2, CNTN4, COL11A1, COL17A1, COL9A1, COL9A3, COLEC11, COMMD8, COQ2, COQ6, CPB2, CPEB2, CPLANE1, CPLX1, CPT1A, CRABP2, CREB3, CRH, CRHR1, CRHR2, CRISPLD2, CRLF2, CRYBB2, CRYBG2, CSF1, CSF2RA, CSF3R, CTSS, CXCL13, CXCR1, CXCR4, CYP1B1, CYP26B1, CYP2C18, CYP3A5, CYSLTR2, CYSTM1, CYTL1, DALRD3, DAPK2, DAW1, DCDC2B, DCUN1D2, DDIT4, DDX27, DDX60, DEDD, DENND2D, DEUP1, DHX58, DIAPH3, DIO2, DLEC1, DMRT2, DMRTB1, DMTN, DNAAF1, DNAAF11, DNAAF2, DNAAF6, DNAAF9, DNAH1, DNAH10, DNAH12, DNAH3, DNAH5, DNAH7, DNAI1, DNAI2, DNAI3, DNAI4, DNAI7, DNAJA4, DNAJB13, DNAJC13, DNALI1, DNASE1L3, DNER, DPEP2, DPP6, DRAM1, DRC1, DRC11, DRC2, DRC3, DRC7, DTHD1, DUSP8, DYDC2, DYNC1I1, DYNLT4, DYTN, EFHC1, EFHC2, EFHD1, EGR2, EGR3, EHF, EIF2AK1, EIF2AK2, ELF3, ELMO3, ENDOV, ENKUR, EPHA2, EPHA4, EPS8, EPSTI1, ERAP1, ERBB3, ERICH3, ETV6, ETV7, EVA1C, EXO1, F13A1, F3, FA2H, FAM13A, FAM13C, FAM149A, FAM180A, FAM81A, FAM81B, FANCB, FAT2, FBH1, FBXL13, FBXO15, FCER1G, FERMT3, FFAR4, FGA, FGB, FGF13, FGFBP1, FHAD1, FIBCD1, FIBIN, FKBP5, FMR1NB, FNDC11, FNIP2, FOLR1, FOS, FOSL2, FOXA1, FOXG1, FOXJ1, FOXL3, FOXN4, FOXQ1, FRMD3, FRMPD2, FRMPD3, FRRS1, FSHR, FZD10, GAB2, GABRP, GABRR1, GADD45B, GADD45G, GALNT6, GBE1, GCH1, GCLC, GDA, GDF5, GDPD4, GFI1B, GIP, GIT1, GKAP1, GLIS1, GLUL, GMNC, GOLPH3L, GPATCH11, GPR132, GPR137B, GPR155, GPR20, GPR50, GRIA1, GRIK1, GRM1, GRM3, GSTO2, GZMA, HACD4, HAND2, HELB, HELZ2, HEPH, HJURP, HMGB2, HNF4A, HPCA, HRH1, HSD17B2, HSPA2, HSPB9, HTR1B, HTR2A, HTR4, HTR7, HYAL3, HYDIN, IER5, IFI27L2, IFI35, IFI6, IFIH1, IFIT5, IFITM5, IFNG, IFNW1, IFT88, IGF2BP3, IGSF1, IKBIP, IKBKE, IL10RA, IL10RB, IL13RA2, IL17RA, IL18, IL1B, IL20RA, IL22RA2, IL2RA, IL4I1, IL6, IL6R, IMPG2, INCENP, INSC, INSM1, INSR, IQCH, IQUB, IRF2, IRF5, IRF7, IRF8, IRF9, IRS2, IRX3, IRX5, ISL2, ITPRID1, JHY, JUND, KAT2A, KAZN, KCNA3, KCNG3, KCNJ16, KCNJ2, KCNJ5, KCNK2, KCNK4, KCNQ2, KIAA1143, KIF11, KIF15, KIF24, KIF27, KIF6, KIF9, KIFC1, KLF15, KLHL10, KLHL18, KLHL31, KNG1, KPNA7, KRT14, KRT24, KRT5, KY, LACC1, LAMC2, LAPTM4B, LEKR1, LHFPL3, LHFPL5, LIPA, LITAF, LPL, LRGUK, LRP3, LRRC15, LRRC43, LRRC46, LRRC51, LRRC56, LSM4, LY96, MAFB, MAFF, MAFG, MAK, MAOB, MAP1B, MAP3K14, MAP3K19, MAP3K6, MAP3K8, MAPK15, MAPK8IP3, MARCKSL1, MARCO, MASP1, MB, MCIDAS, MCL1, MCM4, MDH1B, MECR, MED26, MEMO1, MFSD2B, MGAT4D, MINDY3, MITD1, MLKL, MMP9, MORN3, MOV10, MOV10L1, MPEG1, MPZ, MSC, MST1, MST1R, MT3, MT4, MX1, MXRA5, MYBPC3, MYC, MYD88, MYL2, MYL3, MYLK2, MYO7B, NAAA, NACC2, NANOG, NANP, NANS, NAPG, NBEAL2, NBN, NCF2, NCF4, NCOA7, NDC80, NDNF, NECTIN3, NEK11, NET1, NEURL1, NFE2, NFKB2, NFKBIE, NFKBIZ, NID2, NKX3-1, NLRC5, NMI, NOL4, NOVA1, NPPA, NPPC, NPTX1, NPY1R, NR4A1, NR4A2, NR4A3, NREP, NSG2, NSUN7, NT5C1A, NT5C1B, NT5C3A, NT5C3B, NT5DC4, NTNG2, NUGGC, NUSAP1, OASL, ODAD2, OGFR, OLFM4, OLFML1, OLIG3, ONECUT3, ORM1, OTOGL, OTUD4, OTX1, OVCH2, P2RX7, PACRG, PALMD, PAPLN, PAPSS2, PARP12, PARP9, PATL2, PAX9, PCDH11X, PCDH8, PDE4B, PDE6B, PDK4, PDPN, PDRG1, PDXK, PHF11, PHOSPHO1, PIGA, PIGY, PIM3, PLA1A, PLA2G6, PLAC8L1, PLCXD1, PLEKHF1, PLEKHG7, PLK1, PLK3, PLP1, PLSCR1, PM20D2, PMAIP1, PNOC, PNPT1, PODN, POLD4, POLDIP3, POU3F4, PPIL6, PPM1J, PPP1R1B, PPP1R3C, PPP4R4, PRR11, PRSS35, PSCA, PSTPIP1, PSTPIP2, PTF1A, PTK2B, PTPRZ1, PXK, PYURF, QSOX1, RAB20, RAB38, RAI1, RALGDS, RAP1GAP2, RASD1, RASSF5, RBM38, RCSD1, REEP1, RFESD, RFLNA, RFX2, RFX5, RGS1, RGS22, RHAG, RHOC, RHOG, RHPN2, RIBC2, RIMS1, RIPOR3, RNASE6, RNF144B, RNF182, RNF19B, RNF213, RNF216, RNF24, ROPN1L, RPRM, RSAD2, RSPH1, RSPH14, RSPH3, RSPH9, RUBCN, RXRA, S100A12, SAMD14, SAMHD1, SAMSN1, SARAF, SAXO2, SCD, SCG2, SCN9A, SCNN1D, SDC4, SELENOO, SEMA3B, SEMA3F, SEMA4G, SERPING1, SFRP4, SGCG, SGPP2, SH3GL2, SH3TC1, SHISA3, SHISA5, SHMT1, SIK1, SIN3A, SIX1, SLBP, SLC13A2, SLC15A1, SLC16A12, SLC1A2, SLC1A3, SLC23A1, SLC25A29, SLC25A42, SLC25A47, SLC27A6, SLC2A6, SLC30A4, SLC38A11, SLC39A12, SLC41A1, SLC51A, SLC5A11, SLC6A13, SLC7A10, SLC7A7, SLCO1B1, SLCO4C1, SMC6, SMCHD1, SNCA, SNTN, SNX10, SOCS1, SOCS3, SORL1, SOX14, SOX2, SOX21, SOX30, SOX6, SOX9, SP1, SPACA9, SPAG16, SPAG17, SPAG6, SPAM1, SPATA17, SPC25, SPEF2, SPI1, SPIRE2, SPRY3, SRCIN1, SSH3, ST6GAL1, ST6GALNAC3, ST8SIA1, STARD5, STAT1, STAT2, STAT3, STAT4, STAT5A, STING1, STK31, STK32C, STMN2, STOML1, STOML3, STON2, STOX1, SUCNR1, SUSD1, SV2A, SYCP2L, SYNJ2BP, SYNM, TAAR1, TAL1, TAP1, TAP2, TAPBP, TASL, TCF15, TCFL5, TCIRG1, TEKT2, TEKT3, TENT5B, TESK2, TF, TFAP2A, TFRC, TGFA, TGM2, TGM4, THSD7A, TLR3, TMC5, TMCC3, TMEM106C, TMEM123, TMEM140, TMEM168, TMEM184B, TMEM200C, TMEM81, TMPRSS2, TMPRSS7, TNFAIP3, TNFRSF11B, TNFRSF21, TNFSF13B, TNIP3, TNN, TNNI3K, TNNT2, TNR, TOP2A, TOR1AIP2, TOR4A, TOX3, TP63, TPPP3, TRAFD1, TRANK1, TRIM25, TRIM29, TRPC6, TSC22D4, TSGA10, TSPAN2, TTC29, TULP1, TUT4, TXLNA, TXNRD1, UBXN11, UHRF1, UNC119, UNC80, USP16, USP18, USP2, USP25, USP43, UVRAG, VCAM1, VILL, VIPR1, VIPR2, VLDLR, VMP1, VSIG1, VTN, VWA3A, VWF, WDFY2, WDR17, WDR27, WDR54, WHRN, XDH, XKR7, YPEL4, ZBTB32, ZBTB7B, ZC2HC1A, ZC2HC1C, ZC3HAV1, ZPLD1
Column: mmc4.xlsx-Table_S5-Unnamed_1

Genes (7): DHX58, EIF2AK2, MAP3K6, SLC25A42, SUSD1, TMEM81, TNFSF13B
Column: mmc4.xlsx-Table_S6-Unnamed_15

Paper: PMC11617284
